Paper: PMC10770960
Source: Rummagene, which extracts columns of genes from supplementary tables. Genes are given as human symbols even where the study used another organism, and not in the table's order.

Column: 12929_2023_990_MOESM4_ESM.xlsx-BioID_of_c-Myc-BirA-Rab34-Additional_file_4_Proteins_found_352_in_our_BioID_of_c-Myc-BirA-Rab34_study
Caption: In order to identify potential effectors of Rab3**4**  Additional file 4. Proteins found (352) in our BioID of c-Myc-BirA-Rab34 study
Genes (195): ADH7, ATXN2, AP1S1, AP2S1, DOLK, LAMC1, PXDN, UBXN1, RABL6, SNX27, CSN3, SIK3, IRAK4, TFRC, DERL1, ITPR2, SNX2, P3H4, STX16, ZNF592, OSTF1, GET4, VPS53, EHD4, ACTN4, GSTZ1, APMAP, GGA2, ATG3, RAP1A, DCXR, AP3S1, PMM2, CHERP, EXOC2, NKTR, PDIA4, FMNL2, COPS6, GDPD1, PTK7, HMOX1, SNX18, TMED4, SPTBN1, PPT1, EDC3, ATP7A, ASAH1, GLRX3, ALG11, KIF3B, MAP4, LDHB, BTAF1, UCHL3, AUP1, COG1, GMPPA, ERO1A, AP3M2, FLOT1, PLIN1, STRN, TMC8, CDC37, SLK, COPE, TOR2A, NID1, AKT2, PRDX6, GOSR2, VPS4B, COG4, SEC62, RIC8A, VAC14, MAGT1, PLIN2, RIN3, ZFPL1, PIGN, FXR2, ARAP1, CLCN5, ARPC5, NNMT, ACOX3, KCNK3, PXK, HPS5, AP1M1, PPIC, TCAF2, CERS2, NIBAN1, IFI44, FMO1, TUT7, SEPTIN5, IL3RA, NCEH1, TAOK3, KIFBP, SUMF2, GNA11, PEX5, RAB23, SOAT1, DBNL, SCYL1, TLN2, VASP, AGRN, RRAS2, SNX3, SLC30A7, TANC1, ARF3, SNX5, CSN2, GNE, USE1, GPD1L, COG3, DCTN1, FBXO6, VPS45, SNX4, GMPPB, AP5B1, ODR4, RDH11, TMED5, FITM2, TRPM4, APOBEC3H, BROX, TPMT, PDXK, RSAD2, EFR3A, RIPK2, ILKAP, INPPL1, ZW10, GBP5, SCRIB, FBXO4, CLCN7, ITM2B, GPC1, SLC30A5, EHD1, HACD2, VPS11, OXSR1, COPS5, COPS4, GPX8, VPS52, GNPNAT1, MT-CYB, FYCO1, AHSG, VPS4A, NGLY1, GIT1, FABP5, VAMP7, MYO1E, RALB, FABP4, AAK1, EHBP1, RCE1, AQP1, SNX8, UBA1, ADCK1, PLD3, VCL, CKAP5, MXRA8, DPM1, PPM1L, COPZ1, FHOD1, MPI, UBAC2, ALG8, FIG4, CHPT1, G3BP1

Column: 12929_2023_990_MOESM4_ESM.xlsx-IP_of_GFP-Rab34-Additional_file_4_Proteins_found_928_in_our_IP_of_GFP-Rab34_study
Caption: In order to identify potential effectors of Rab3**4**  Additional file 4. Proteins found (352) in our BioID of c-Myc-BirA-Rab34 study
Genes (911): NDUFB8, H2BC12, KHSRP, ITGB1, RPL15, TXN2, CDSN, ESYT1, RBM39, FARSA, ATP5F1E, SFPQ, AIFM1, COX6B1, OTUB1, MAGOH, NAP1L1, NDUFB11, EPRS1, COMTD1, PSMD11, CAPNS1, SMARCC2, EIF2S1, BPHL, FGG, PGRMC2, RRBP1, STIP1, CAT, GAR1, NAXE, APMAP, CAPZA1, ACSL1, KRT2, ERGIC1, GPD2, ENY2, PPP2R1A, CRTAC1, RPL4, STAT1, UBE2V1, PTGES2, CBR3, MPST, LAMC1, CLYBL, SYNCRIP, RPL26, MYH9, EIF4G1, PRXL2A, TALDO1, DNTTIP2, PRDX1, ACOT13, SLC3A2, ATP5PO, FIS1, RPS28, ANP32B, PSMC6, PABPC1, CFL1, GRPEL1, ARHGAP1, PSAT1, APOC1, NDUFS8, NUCB1, TMPO, ERP44, ALAD, GNS, HYOU1, SLC25A3, H3-3A, TAP2, CCT7, PCK2, ATP5F1C, SNRPD3, TPM2, SF3B1, CPNE3, EIF4A3, CCT5, COXFA4, APOOL, SUCLG2, VDAC2, ARHGDIA, RAB18, PLOD1, ERO1A, CCT4, VCAM1, ACADM, TPI1, EIF6, SH3BGRL, TRA2B, SNU13, IMPA1, MTCH2, OXCT1, RPN2, KRT80, RNF213, RPL3, GNA13, ARPC3, SERPINH1, FABP4, TOP2B, TAPBP, UBA1, GBA1, C1QBP, LAMTOR1, ACAD9, DNAJC3, MDH1, SNAP23, EHD2, SCFD1, YARS1, MMUT, UQCRC1, GOLGA2, P4HB, MATR3, SEC61G, NME1, AK2, DDX39B, OLA1, CSNK2A1, EIF3B, HK1, COQ9, SF3B6, NDUFS2, BCAT2, UGT1A6, MPO, GATD3, HDLBP, SLC25A1, KATNAL2, RMDN3, EEF1B2, KRT6A, NUDT21, PLIN1, IPO4, HK2, HSD17B12, GLO1, SLC25A5, BST2, KARS1, RTRAF, PFAS, NDUFV2, GSTP1, FLNC, ADGB, NNT, MYL12B, RPL7A, CPQ, THRAP3, PRDX2, RPL14, IDH1, EIF5A, ASPH, HSPD1, YWHAH, NPEPPS, NOMO1, TECR, NPC2, PTRH2, CANX, CBX3, RALY, RAB7A, NDUFB5, RETN, HSPA5, PGK1, HDGF, VCL, HNRNPAB, BAK1, VAT1, LSM3, CRAT, PSAP, CREBRF, CYB5R3, ATP5F1D, FUS, PEBP1, RACK1, CNN2, SRSF3, MTHFD2, AP2A2, SKP1, FLNB, HNRNPK, MACROH2A1, PSMD3, NME2, LONP1, RPL18, ANXA2, ATP1A1, MYEF2, RPL9, LMNB1, GMFB, RPS24, ARPC1B, DAD1, PPP1R7, NDUFV1, KIF3B, MT-ATP8, PRDX5, CTSD, RPS11, MAP1A, CYC1, PSMD13, NDUFA13, ACSF2, DSP, ECI2, SERBP1, TMEM11, RPS8, RAB35, RAB2A, ESD, PSME1, ACO2, SLC25A4, MT-CO2, OGDH, SOD2, ATP5PB, ACTR3, DDX3X, TMED5, ATIC, POR, LSM8, P4HA2, NUP62, FTL, FADS3, GUSB, ARF6, FKBP1A, CBR1, ATP1B3, MANF, RAB1A, RAB10, ENPP4, LETMD1, IFIT3, COLEC12, RPS23, TARDBP, DDX5, VAPA, RAP1A, CIRBP, RAN, SAMHD1, RPL13A, CAPRIN1, STT3A, PTMS, ISG15, MAOA, KRT77, MYDGF, ACOT7, CAVIN2, HNRNPC, IDH3G, LSM6, COX4I1, MYBBP1A, RPL7, IDE, SEPTIN2, SF1, AIMP1, YWHAB, IVD, ALDH4A1, LGALS1, ALDH3A2, HSP90AB1, DECR1, COL4A1, TARS1, EEF1A1, RTN4, NUP98, PDHA1, ATP5ME, GDI1, IGF2BP1, MRPS23, GBP2, SEC61B, ANXA7, DPP7, RPS3, MRPL45, PGLS, BCL2L13, LXN, S100A6, MARCKS, ATOX1, RRAS, F3, PDIA4, NHP2, TOR1AIP1, IGF2BP2, LAMP1, SSR4, GAPDH, ARHGDIB, MYH10, HINT1, GET3, TUBA1A, OGFR, GLRX3, CHCHD6, PSMB6, EIF4A1, PSMD14, RAD23B, CALR, MESD, MTHFD1L, MOGS, RARS1, ERP29, PSMC2, ACTB, RPS27A, SRSF1, HTRA2, SAMM50, DLST, SSR3, IMMT, ADIPOQ, MTAP, SFXN3, FLNA, PSME3, LRP1, ACAT1, H2AZ1, ALDH2, RPL6, PSMD2, UBE2N, NDUFS4, PGD, CPT2, ZBP1, CMPK2, HSPA8, FMR1, FDPS, GLB1, CCT6A, H4C1, TOMM70, SFN, CRTAP, TBCA, CAPZB, UQCRQ, TMEM126A, PPA2, TRAP1, RPS20, PSMA5, CLTA, MPC2, COX6C, ANXA6, HNRNPM, PPIB, CAPZA2, HNRNPA1, SAR1A, CCT8, EIF3I, LMAN1, BASP1, GSN, BLMH, SET, GSDMA, PHGDH, CDC42, SRM, MAN2B2, SDHB, ANXA3, RBM14, SRSF7, BCKDHA, KRT10, GNB1, PLGRKT, ST13, YWHAG, MIOS, VMA21, TMX1, SLC25A11, FH, MRPL49, ETFA, SOD1, GNG12, DARS1, MRPL12, SF3A1, HPCAL1, CD44, PFN1, ECHDC1, H1-2, RPS7, PAFAH1B2, RPS6, RPS18, CALU, H1-5, NDUFA10, PLP2, FBL, DNAJB11, PC, CKAP4, ACAA2, LPL, HSP90AA1, ACADVL, RPS25, RPL11, PMPCA, ARPC2, RPL35, PRSS33, RPL10A, RAB1B, STOML2, U2AF1, HNRNPL, VPS35, IFITM2, ANXA5, ACSL6, DYNLL1, CLASP1, HSD11B1, HNRNPH1, SNRPA1, PDIA6, PSME2, TPM3, SEC61A1, TPM1, ETFB, GAA, STIM1, TIMM10, CLTC, IGF2BP3, KRT85, PLOD3, RPS9, UQCR10, DNAJA1, BSG, TPM4, ALB, MIF, MTDH, ATP5F1A, SHMT2, PRPF8, CBX1, SSB, CSTB, COX5B, SCARB2, DHX9, LRPPRC, SUMF2, DCAKD, CYB5B, SRSF6, PSMA7, RPN1, EEF1D, KRT17, SEPTIN7, YBX1, RPS10, GANAB, UBQLN2, PSMA4, RCN3, MGST1, CA3, HSD17B4, MMAB, CS, TRIM28, ECHS1, RBMX, RPL22, CLIC4, RPL28, UQCRB, RPS16, TMEM109, SUB1, ABHD5, MDH2, KRT12, APOO, RPL23, LSM2, RCN1, TIMM13, OAT, CAVIN1, VCP, COL3A1, FUBP1, DOP1A, UQCC1, ETFDH, TXNDC17, GNA11, PABPN1, TMOD3, LAMTOR3, FKBP9, PHB1, PRDX4, SLC25A12, ACADS, DSTN, FTH1, HSDL2, MYOF, PSMA3, RPL29, HSPE1, BCAP31, PFDN2, ACTN4, IDH2, FKBP10, DBT, EIF4H, RBM8A, HADHB, RTN3, SPTBN1, AFG3L2, PTGES, S100A10, GLUD1, RAB11B, FN1, UQCRC2, MRPS9, UBE2L3, CTTN, SEPTIN11, YWHAE, GDA, HADHA, RPLP0, ENO1, BGN, COL1A1, LASP1, IARS2, PDIA3, PSMA6, H2AC11, MSN, PTBP1, RPL13, PPIA, RPL8, SSR1, LAMP2, KRT14, RPL27A, ATP13A1, PSMB7, DPM1, VDAC1, AKR1B1, HNRNPU, CISD1, NDUFS6, ACOT2, MLEC, S100A11, CNDP2, CALM1, MCCC2, COL6A1, ATP6V0D1, C3, ATP5MK, MYO1B, CYB5A, ALDOA, SF3B4, SUMO2, SRSF9, NDUFS1, IFIT1, PSMB4, OCIAD1, PLEC, RNH1, CCT3, GMPS, ERMP1, PCBP1, SLC25A22, PGAM5, ATP5PD, HP1BP3, RPS5, ACLY, HIBADH, B2M, CDV3, PGM1, TXNDC5, CPNE1, ATP6V1B2, GARS1, LRPAP1, AGPAT2, BCKDK, ACOT9, PSMB2, SUCLA2, RAB5C, LAP3, BZW1, GNAI2, NFU1, SFXN1, ADSL, LGALS3BP, CCDC190, FXN, USO1, JUP, PSMA2, SMARCA5, SCP2, PPP1CA, ARG1, DDX21, KRT16, RBBP7, NUP54, VIM, NENF, RPS2, TXN, ATP5F1B, FAF2, NOLC1, API5, HSPA9, RCN2, KPNB1, DDB1, NDUFB10, HSPA4, VDAC3, TACO1, HNRNPF, COPS7A, SERPINB6, LNPEP, BANF1, VAMP8, ARCN1, MRPS10, KRT5, PGRMC1, COX7A2L, HSP90B1, RAB6A, LAMB1, HSD17B10, HSPA1A, CAND1, GLG1, EHD1, ARF1, TIMM44, IDH3A, PRPF19, PDHB, SARNP, LCP1, EPDR1, GLRX, CHCHD3, OPA1, EEF1G, LETM1, KRT1, RPL31, MTARC2, SLC25A10, SPTAN1, DLAT, MYL6, ITGA5, NDUFA2, CAV1, P4HA1, UGGT1, CTSB, PKM, NAMPT, UQCR11, MCFD2, PPA1, GPX7, IRGM, CAV2, UAP1L1, TIMM50, EIF3K, RPS13, ATP5MF, NUMA1, PFDN6, ANP32A, TXNDC12, YWHAQ, FKBP2, GPD1, TOMM22, KRT35, HMOX1, HMGCL, SRI, PPP2CA, CACYBP, PCCA, NUCLEOLIN, COX15, AK3, MYO1C, RAB9A, RPL27, ERH, PRDX3, ART4, RPSA, LZIC, U2AF2, NCSTN, HDHD3, PRKCSH, PNPT1, ELAVL1, FARSB, TCP1, FAU, CLIC1, FUNDC2, DBNL, SDHA, HADH, HNRNPDL, PITRM1, PRDX6, GLA, AHCY, COX7A2, POLDIP2, TLN1, RPL19, SCN2A, PCBP2, RAP2B, NPM1, MIX23, ATL3, ANXA4, CSTF2, IQGAP1, GSTO1, RPL23A, TKT, HM13, ERLIN2, ATP6V1H, CNPY2, KRT33A, GOT2, SCPEP1, CYCS, STT3B, PDHX, ALDH18A1, SRSF10, EEF2, VAPB, ANXA1, RUVBL1, BCKDHB, XDH, ALDH6A1, CD47, LDHA, RPL12, CHP1, MPDU1, DDOST, DLD, TTN, ATP2A2, TUBB, PHB2, TAGLN2, ECI1, VWA5A, SUCLG1, AARS1, CMPK1, PRPF40A, CD36, YWHAZ, RPS19, LMNA, TMED9, ENPP5, AK4, ATP5IF1, HEBP1, MECR, LRRC59, NDUFS3, IFIT2, ITM2B, TMX3, PPP3R1, RPLP2, GPI, HNRNPA2B1, ACADL, RPS14, FSCN1, ARPC4, SQOR, EIF3A, NDUFB3, HIBCH, KRT76, ALDH9A1, HNRNPA3, DYNC1H1, ACTA2, FABP5, TUFM, RPS4X, SRSF2, EWSR1

Column: 12929_2023_990_MOESM4_ESM.xlsx-LD_proteome-Additional_file_4_Proteins_found_219_in_our_LD_proteome_study_Guzmán-Ruiz_et_al_2020
Caption: In order to identify potential effectors of Rab3**4**  Additional file 4. Proteins found (352) in our BioID of c-Myc-BirA-Rab34 study
Genes (214): HINT1, IQGAP1, FLNB, RAB2A, HNRNPF, CLTC, CSRP1, ANXA6, FABP5, CCT3, DYNC1H1, HSP90B1, YWHAG, BASP1, MDH2, NEDD4, PLIN3, SLC7A14, TPM4, HMGB2, PARK7, CYB5R3, VCP, HSPA8, PLS3, TTN, RPLP2, TKT, FADD, LAMA5, CHD4, MSH6, YWHAZ, FUBP1, FLNC, RHOA, SEMA4C, HNRNPA2B1, GSTO1, USP4, FLNA, PSMD3, ARHGDIA, RANBP1, MTPN, PC, GMFG, TWF1, PCBP1, PDCD6IP, YWHAQ, PLXND1, DPYSL2, ASNS, AKR1A1, PLIN1, RPL23, ANXA5, VCL, RARS1, CAPNS1, EIF3H, PRKCSH, MYL9, PPIA, TLN1, PHGDH, LPP, RNH1, PRDX6, GSTP1, CCT6A, PPP1CC, PFDN5, S100A10, SET, CSTB, CLIC1, PSMC3, TPT1, MIF, ANXA1, ISG15, ANKRD40, ZFP91, TPI1, CYLD, PSMD11, AMOTL1, CCT7, NR1H3, EEF1A1, ARF1, ACTB, RPS5, PSMA5, CCT2, P4HB, PREP, MYH1, PSMA2, GPI, ATP6V1E1, TUBA1B, TXN, ESD, ERO1A, UTS2, RICTOR, PSMC4, S100A6, EEF1D, PSMD12, KALRN, ARHGAP1, ATP6V1A, PRSS3, EIF5A, TARS1, DBNL, ANXA3, ACTA1, ANXA2, LGALS1, SPTAN1, PDLIM5, PAFAH1B1, UBQLN1, PLXNB2, PTMS, MTAP, MYH9, VAT1, IGFN1, LOXHD1, PGK1, PEBP1, ARHGDIB, FAF2, KPNB1, DSTN, CAMK1, STIP1, G6PD, ANXA4, VAX2, ATOX1, RAB7A, CNBP, NME2, UCHL3, GSN, S100A11, SOD1, LDHA, ACTR3, KATNA1, THSD1, MSN, FAM114A2, GON4L, VIM, STAT1, RAB18, PAFAH1B2, RBM15, MOGAT1, SERPINH1, ME1, UBA1, PRDX1, XDH, IFIT3, PKM, RAB31, STAT3, IDH1, DHRS1, NSFL1C, PLEC, UAP1L1, SYTL2, CAPRIN1, ATIC, PDIA3, DNAH17, DBN1, PGAM1, OLA1, RAB34, ALDOA, AHNAK2, FABP4, OTUB1, PPP2R1A, GDI2, UBE2V1, EEF2, PFN1, SLC25A19, RPL12, HSP90AB1, USP14, PRKAR2B, TUBB, WDR1, YWHAE, RRBP1, LGALS3, EIF2S1, HSPA5, ACTN1, PLIN2, PSMC1

Column: 12929_2023_990_MOESM5_ESM.xlsx-IP_of_GFP-Rab34-Additional_file_5_Proteins_found_33_in_our_IP_of_Rab34_study_belonging_to_the_Metabolism_of_lipids_pathway_of_Reactome_database
Caption: analyses for proteins related to “Metabolism of lipids” according to Reactome Pathways (Additional file **5**)  Additional file 5. Proteins found (20) in our Bio-ID of Rab34 study, belonging to the “Metabolism of lipids” pathway of Reactome database
Genes (33): OXCT1, DECR1, ECI2, KPNB1, ACADL, ACSL1, ACAT1, ACOT7, THRAP3, CPNE1, TECR, GBA1, ALDH3A2, ALB, FABP5, VAPB, ACSF2, PLIN1, VAPA, HADHA, ACADM, PSAP, ACOT13, HSD17B12, FABP4, HADHB, CD36, ACLY, CAV1, HSD17B4, AKR1B1, ACADVL, SCP2
